Source: Rummagene, which extracts columns of genes from supplementary tables. Genes are given as human symbols even where the study used another organism, and not in the table's order.

Genes (27): CDKN2B, MYL7, GATA4, TNNT2, MYOCD, LDB3, MYL3, MYL4, UNC45B, RYR2, MYH7, CSRP3, PLN, TNNC1, MYH6, POSTN, ANKRD1, HAPLN1, NPPB, MYL2, NPPA, TRIM63, AQP1, TTN, ACTN2, TNNI1, MYOZ2
Column: 13238_2013_16_MOESM8_ESM.xlsx-Gene-Disease_node_xls-geneName
Caption: Table S5: GO analysis of hCM differentially up-regulated genes-Cellular Component. This file contains the list of GO terms in the category of cellular component that were significantly (p<0.05) overrepresented among the 695 hCM differentially upregulated genes

Paper: PMC3938846
